Paper: PMC10894492
Source: Rummagene, which extracts columns of genes from supplementary tables. Genes are given as human symbols even where the study used another organism, and not in the table's order.

Column: 13020_2024_Article_901.nxml-Table_1-Target
Genes (8): ESR1, MYC, TP53, IL6, CTNNB1, HIF1A, EGFR, JUN
